Gene lists read by software from the paper's tables and supplementary files (Rummagene). Names were converted to human gene symbols, whatever the organism studied; row order is not kept.

Genes (17): TRPM5, TRPM4, TRPV4, TRPV2, TRPC3, TRPC1, TRPM6, TRPM1, TRPV1, TRPV6, TRPC5, TRPC6, TRPV3, TRPM7, TRPV5, TRPM2, TRPA1
Column: v1.xml-Table_1-Channel

Paper: PMC4833713
